Source: Rummagene, which extracts columns of genes from supplementary tables. Genes are given as human symbols even where the study used another organism, and not in the table's order.

Genes (1395): APAF1 LPO SLC35E3 HIP1R EPHB6 GPR137C SYN3 SMIM14 CES5A RABGAP1L DENND3 GRID2IP P2RX7 TUBE1 ERBB3 SYCP2 GCK SP8 DNAI4 RIT2 GOLGA6L7 ATP8B4 DNAJC12 JCAD KCNA2 LAMA3 XKR6 PIP5KL1 WDR25 PCDH9 NEDD4 SOBP MCF2 FRMD7 SPATA6L PAPSS2 ADGRL4 FAM219A ANKRD55 PLEKHA6 FSD2 TMEM158 GCNT1 SERPINI1 CYP2C8 GFRA2 STAT4 PHKA1 SPOCK3 ANKRD36B MRM1 PCOLCE SCG2 CRIM1 CACNA1D ADRA2A DDC INSYN2B ZNF792 SLC22A3 RGS11 BRINP1 ANK2 PGPEP1L MBLAC1 ANKRD36 RELN INKA1 SPATA31H1 UCP1 STX3 LURAP1 THSD8 TNIK STAR BRINP3 LCTL USP53 FAM133A ATP1A3 BCL2L2-PABPN1 PLXNA1 MARVELD2 SLC8A1 OLFM3 MCTP1 HOMER2 SLC25A27 KCNB2 SLC9A2 ATP6V1E2 MYO3A TSBP1 CDH7 SH2D3C KLF3 ALDOB CORIN ZNF235 SIMC1 DST HERC3 PLCL1 C1orf162 C2 TMEM130 SPRYD3 TMX4 PNPLA7 CACNA1E TM4SF20 DNAJC28 F11R CRYBG2 CLN3 TRH ATP13A4 IQCJ-SCHIP1 FSTL4 FGF17 CCDC81 NRG1 ZSCAN30 TPO MYO5B PRCD RNF228 RNF144B FTO TTC7A KCNG1 AMER3 MAGIX EZH1 REEP1 AKR1C1 CAMTA1 MAP1LC3B2 GREB1 SYT16 SHISAL2A ELMO1 DBP PNMA3 SYNPO2 IL34 PODNL1 FNDC10 EFNA5 VSTM4 JUN CD200R1 SLC46A3 RIN2 SCN2B PCDHAC1 PPARGC1A TMC5 ASPHD2 TEX46 ARHGEF12 RCAN2 HS1BP3 GRAMD1B VEGFC FGF14 KCNK13 PRX GGTA1 TAFA2 PPM1H HCN4 NCALD EPB41L3 MPP2 PCSK1N STX12 NACAD DOCK10 SARAF LRP2BP SNX31 SLC29A3 HSD11B1 DLX6 OR2F1 RIPPLY3 GRIN2D SLC9A9 WARS1 AP1S3 MAL2 C22orf42 TRHDE PHLDA2 MMP24 CEACAM1 EPAS1 WFDC1 MYO7A RGS7BP CPNE8 BRINP2 RBMS1 ZNF185 ZNF487 GRK3 DNAJB13 ZFP37 ARPP21 PECR PNMA8B DUSP15 ITIH5 C2orf92 SCML4 RET SLC5A7 RADIL SNRPN PLPPR1 TCEAL7 AKR1C3 ADRA2C PCDH7 LYPD5 MPZ COL5A3 RPS6KL1 NEBL PIK3R1 COBLL1 SGK2 MISP3 RBKS SLC6A12 SNX10 ACVR2A SERPINB9 FBXW4 NTS LHX8 ARHGAP44 FIGNL2 RASGEF1B OGFRL1 PAMR1 ANKS1B ZNF589 ANO5 MID2 LGI4 RAB3IL1 OPCML MYH7 C9orf50 MAOB RHCE ABCB5 THEM4 RTN1 GPR149 DNMT3B ZNF385B ATL3 KCTD4 GLOD5 RAB6A COLEC11 SEL1L2 TRPV5 C17orf100 CARMIL3 COX7B2 CCDC125 RPH3AL RNF125 DUSP16 CHCT1 SLC46A1 LYST IRAK2 POU2F2 DENND2A CALCOCO1 AP1G2 GAGE10 SYT11 TEX35 SLCO2A1 SCN9A TSPAN1 ARMCX5-GPRASP2 MICAL3 CTNNA2 FBXO44 ICA1L TRANK1 ACSM6 MSANTD3-TMEFF1 SLC22A4 ZNF391 GPLD1 PLXNA4 DENND5A L1CAM XKR9 SEMA5A DAAM1 CMPK2 TTLL7 CNGB1 RSPH9 HPCA CHN2 CRYBG1 RHOH CHRM5 TDRD6 N4BP2 PTPN7 GNAL SYNPR ZFP90 PRICKLE2 PPFIBP1 GDF5 TMEM65 ABHD14B ZNF385C PNMA6A GSDMA SYT9 CPEB1 CACNA1C ZNF704 DRP2 AKR1D1 TMEM151A GPR68 TENM2 SEPTIN6 SRRM3 NDRG4 MAP7 MTURN EMB MACROD2 AQP9 TSSK3 SHC2 CARMIL2 KHDRBS3 CAMK2A CLASP2 BEX2 TRNP1 STIM1 ITGA8 CPLANE1 GABRA4 NPM2 CAMK2N2 BCO1 PCCA MADCAM1 CFAP221 SMIM29 TSPAN7 CLSTN3 KCND2 GPR171 KLF11 RFLNA MRPL34 PLXNC1 TJP3 RBP4 TMEM196 WNT4 CKMT1B ANKH TCTA CLSTN2 ISLR2 GANC ZCCHC12 GLT1D1 ANK3 CD47 POTEI CLIC5 PNMA5 GNG12 CPPED1 ARHGAP8 VAT1L CGREF1 KLRD1 NEIL1 CLYBL RASGEF1C FAXC KLHL3 ALPK3 NOS1AP PPL RUSC2 PRKAB2 PRR4 CCDC68 KCNJ9 ASTN2 FBN2 PPP2R2B CACNB4 PIK3C2G ADCY8 RIMS1 SHANK2 PRKCB CCDC30 CLUL1 RNF212 ZSCAN31 DCLK3 DCAF12L2 PIGZ ZNF483 DNAH5 RAB33A BEST1 OSBPL9 GLB1L3 C12orf75 DCAF4L1 PSD4 AOAH TBC1D2B NR3C1 GOLT1A TFAP2A AQP5 LRRC49 NLRP1 SHOC1 CTSK MTERF2 FGF1 MAST1 ARHGEF3 C1QTNF4 PGLYRP1 ARHGAP30 CAST RTP1 ARID3A LYNX1 TAFA1 CCDC38 CPNE9 JSRP1 CXorf58 PCK2 SLC30A10 GPX3 MARCHF1 TCP11L2 CCDC149 CXCL17 ZNF511-PRAP1 SEMA4F HSPA12A VAMP5 ASCC1 KIAA0319 GRIA2 RNF152 SLC6A1 FOXO3 TAC1 FECH SORCS3 WSCD2 OSBPL6 P3R3URF-PIK3R3 SLC15A4 IQCN CARD14 HLF TNFRSF25 SLC4A10 CTSC EGLN1 SLC9A7 GPR87 SPOCK1 KLHL4 STAT5B NLGN1 CEBPB SLC37A1 RETREG1 FMN1 ROBO1 CCDC92 ZBTB38 INSR ADAMTS16 SESN1 PGAP4 PHF1 SYN2 PPP1R36 DYNC1I1 GNG3 ETNK2 SLC35F1 CTIF ASCL3 LDB2 ZNF705A RASL11A NFASC LGI2 SHROOM1 EML6 PPP2R5B UTRN ABCB4 NAGK SYCP2L TSHZ2 CR1L PANX2 CD8A CATSPERT ERFL RGMB CCDC88B MS4A8 RORB MAST4 PKP2 CASTOR1 AURKC PRLHR MCF2L2 INPP1 SPRN INMT ANKRD30BL KCNC1 PPP3CC ITPR1 IRF2BP2 KCNA3 AJAP1 RINL AKAP6 TSTD1 YPEL4 BMAL1 GAP43 FCGBP TSHZ1 SGCD DAGLA PTPRR AMT ONECUT3 NINJ2 PIGP TRPC1 IFIT3 H2BC26 SUSD5 TBXAS1 GPA33 SGIP1 ACBD4 S1PR2 RAB9B NXNL2 PTPRE SESN3 TNFRSF21 TES TMEM255A TMEM64 SPINT2 PTPRU REM2 ARHGDIG IL17D HACD1 KLHDC9 FER C1QTNF12 TNS1 FXYD1 RTP5 ADAP1 PTCHD4 COLEC12 SYNGR3 DCHS2 RGPD5 MTHFD2 RNF207 JDP2 MPP7 IGFL4 AHI1 PACRG CIB4 COMTD1 GABRA6 SGSM1 NUP210 KLLN CPNE5 TMEM204 MAML3 KCNE4 SCN3A CDKN2B PLPP7 SYNDIG1L KISS1R TCHH UPK2 FXYD2 SPAG4 PACS1 BEX5 GLDN SCN2A SPATA22 AK5 CCPG1 CNTNAP3B ST6GAL1 GRIA1 OAT KCNK3 OSTN DTNA PDGFRL ADCY9 SLC16A7 SCN3B NRG3 KCNMA1 CEBPD CD247 KLF7 CCDC62 SIPA1L3 ARHGEF7 ABCC8 CCNB3 EMID1 KLF8 MTMR7 TGFB2 HECA SLC4A5 BAIAP3 ACTL6B NMNAT3 BNC1 KPNA7 SFTPD ZFHX4 DOC2B TIMP3 ADCY2 CLTCL1 FAM156A LRFN1 HS3ST1 ANKRD24 PALMD CATSPER2 CNBD1 PDC IQSEC1 RAPGEF6 OLFML2B PABPC1L2B SAMD11 KIF5A ERAP2 TTLL11 CLVS1 ITGBL1 CCM2L SCIMP C9orf72 SLC7A8 ERC2 FAM47E-STBD1 NRSN1 SH2D5 RIMBP2 TXLNB SYT5 ZNF556 SP140L GRHL2 TUBB1 LPCAT4 APBB2 PTGES3L KCNN3 HMGCLL1 ZSWIM2 ONECUT1 SORBS1 CFAP70 LRRC36 MYO1D SORCS2 MYOM1 CLMP MELTF FBXL4 PTK6 NECAB1 TRMT9B P2RY12 PRIMA1 ASNS FABP3 FRMD3 ARRB1 CPVL CNRIP1 TINCR C4orf50 SLC25A41 DGKA MOCS1 NDRG1 EHBP1 TCEAL6 HDAC9 GNG13 SP100 TMEM266 CCKBR PNMA8C SPINK13 FBXL16 SLC24A3 ADAMTS19 FBXL2 ARHGAP6 USH2A MAPT RTN2 DNAH12 ICOSLG PDE7B MAP1LC3A ACHE ZC2HC1A KCNK12 JHY IQANK1 ISM2 ONECUT2 LINGO2 PLB1 DNAJA4 AGO4 PTAFR MTCL1 PLAGL1 RALGDS FRMPD3 STYK1 PPFIA3 PLD3 GAD2 ZKSCAN3 IL15 ADAMTS18 TLE4 WBP2NL CACNG2 TMEM144 NCAM2 SEC24D TMEM184B FRK PRSS56 PXDNL PVALEF RASD1 PLCXD3 NPFFR1 ABLIM1 FAM241B MKX FGF12 RFPL2 KIF17 GNRH1 ENPP6 ZIC3 CALY NALF1 F12 RIMS3 HMCN2 WNT8A RGS9 C5orf47 CHST9 CPB2 PDIA2 GRIN3A CDH10 TENM3 C1QTNF2 UBE2QL1 EHHADH PYY ADCY7 IFT172 IL10RA MPIG6B SHFL SLC22A15 CIMIP7 TADA2A ZMYND12 GPRIN2 DRC1 TPK1 RAB27B GLS2 CPA6 PLK2 PRKG1 TDRD12 KCNJ12 LRFN5 FRS3 SEC11C GRM7 NPIPA5 VWA5A C19orf73 LRRC4C SGCZ CBX7 LRRTM1 ZFHX3 TTLL9 CFC1 EPHX1 CPNE4 CDH3 MRC1 UPB1 RHOXF1 NIPAL2 N4BP2L1 GALNT9 SULF2 FXYD7 NLRP14 DOCK5 UCHL1 CRYL1 SLC26A8 ABLIM3 LRP1B ENPP5 JADE2 STMN4 SYT4 TTC39B MGAT4A RGPD1 FAM47E NALCN PRLR MMP25 KCNN2 STARD10 LYPD6B FBXO27 FILIP1 OCM SYBU FRY IRS4 ALK AHDC1 EEF1AKMT4-ECE2 LIN7B TSHR LRSAM1 TMEM26 HAGHL POPDC3 DCUN1D2 INA CASP3 PTPRH HTR2A FAM90A1 WFDC10B VSTM5 GRID2 ARG2 SLC31A2 FCHSD1 GNB5 SRCIN1 PCLO ALOX12 SLC2A11 FAIM2 SLC6A15 NSUN7 GLRB ZFR2 ARHGAP26 CCDC3 BDNF P4HA2 IL1RAP DPP10 ZC2HC1C IFNLR1 MBP KEL SLC10A1 PCDH12 ITSN2 ATP6V1G2 YPEL3 SPTSSB ACER2 PHYHIPL SYN1 CRABP1 REPS2 SPMIP11 HS3ST4 ATG4C TUBA4A BTBD8 CDH9 CCDC85A TMEM132B STK32A DUSP10 MICAL2 RGPD2 VAT1 RDH13 ARHGAP29 CYB5D2 HPRT1 FAM228B TRIB3 P2RX5 FBXL13 LMBRD1 ENDOD1 NTNG1 FBXO2 ZFP2 HGSNAT CLDN6 PCDH17 SHC4 DRC4 NR1D2 COL7A1 SLC30A4 LORICRIN SPEF2 IQUB BEND6 SYCE3 KY ST8SIA3 CNTNAP1 ANKRD36C NPIPB11 RCAN3 ITGA2B COL6A6 RASL10A FADS3 GOLGA6L4 ANKRD31 NDUFC2-KCTD14 CDH23 NFKBIZ LIPH POTEF JAKMIP3 THSD7B PLCB1 KRTCAP3 CHRNA9 SEC23IP MYO1H BSDC1 CREB5 PTPRN IQSEC2 NRP1 SLC40A1 MYO1C GLYATL2 EGFL6 GNAI1 GUCY1A1 CFAP107 FMO5 PAQR3 PDE4D TMTC4 CYGB CALB2 CALCR DZIP3 PLAAT3 EPX SYT13 CPHXL NELL1 EPPK1 CYP4X1 MAF LARGE2 SV2C ARHGEF10L TEX53 SPTBN4 PPP1R21 CLDN3 OPRL1 LPA DDIT3 RHOBTB1 PDGFB IGSF22 TENM1 VIL1 TBC1D9 ANKRD53 NIM1K SLC35F4 FAM9B PFN4 RAB3B SGTB CNGB3 TAC3 TMEM179 NBPF3 DEGS2 GRM5 KCNJ10 KSR2 TMPRSS11F CXXC5 ATP8B2 GABRA3 RPS6KA6 GVQW3 CLU TMEM233 PAK3 C12orf56 PABPC1L2A NDST4 UBE2E2 HRK PPP4R4 SUPT3H QPCT SKAP1 CD74 DOCK2 SOX30 TNFAIP2 GPR155 OGDHL FAM20A FLRT3 IGFL2 RBM47 AMPD3 HSPA1L MEI4 CD36 DCDC2B POU6F2 DGKK CRACR2B INPP5D PARP8 GABRG3 OPTN SETDB2 SASH1 FABP12 ITGA3 AKR1C2 SMIM18 ARHGEF4 MAJIN OSTF1 PARP12 LMO2 SEMA6D C10orf67 PDE11A KLF4 WDR86 DIRAS2 NCKAP5 RPL36A-HNRNPH2 ABLIM2 ANKRD44 TSHZ3 MREG SDK2 SLC6A11 KIAA0930 ULK2 HIVEP3 ST7 NMRK1 SYT17 CDH18 DRD2 LTC4S GNAS ZNF540 LZTS3 SLC17A8 ZNF630 LRRC75B FBP2 CIMAP1B TSPAN2 CCNP CSMD3 TPD52 KCTD16 SYNM DUSP8 AFAP1L2 CNGA4 BTG1 ELL2 ADAM19 ARG1 APBB3 INSRR PGRMC1 EGFR SPTAN1 TSPEAR BLNK ATP11A NTRK1 DCDC2C THBS2 TF IRX5 PLA2G4A CFAP96 TXNDC16 KLHL32 CELF4 SMIM10L2A TVP23A NHERF2 SGPP2 EPCAM IGSF9B IFIT2 ADAM8 RSPO4 PLPPR4 SAXO1 PNMA2 CASS4 DNAJC6 SLC27A6 ACOT11 GLYATL1 ADGRG3 SEC14L5 PKIA KCNIP1 SCX EVA1A GAS7 MYOT ESRRG PDZD7 PDK1 CPHXL2 DET1 DYNLT3 CHST2 GCH1 DMTN CREB3L1 ARMCX2 EPHA8 PGM5 ADK B3GAT2 CORO2A MAP3K13 HPCAL1 FAM43B SNAP25 CPNE7 TERB1 MED12L C1QL4 TMEM175 SLC12A1 PWWP3B STON2 CKMT1A SLC41A2 PCSK1 KCTD9 GPR176 ANK1 DLG5 GABRB1 CPEB3 PAPPA ARNT MXI1 UNC13C DENND6B RBP1 CDH13 F2RL2 SSTR2 STAC PTPN5 GAB2 ABCG4 PTPRO TMEM54 STXBP6 SOSTDC1 ALCAM NTM PRUNE2 LRRC37A3 SAMD5 MANBA SKAP2 EEF1A2 ICA1 MAGEC3 LETM2 FBXO16 NOXA1 RFTN1 HERPUD1 ZCCHC18 SLC1A2 ALDH1A2 FSTL3 MINDY2 AFF3 BSCL2 C2CD4C JAK3 LIPA AGAP6 ZPLD1 RHOQ SLC26A11 GFRAL TMEM191C KIF5C FUCA1 PSEN2 NRIP3 CNMD FLNB NETO1 AQP11 POTEJ BBC3 CAMK2B GRIP1 ADAM20 SGK1 PLA2G4C PM20D1 PPP1R3E MMP9 CCDC122 SPMIP5 SCG5 NPPC C2orf15 PDZD9 IL7 P2RY14 ZBTB46 PRKACA MMP16 RASEF FAM163A LINGO3 C9orf153 FAM241A NEO1 TMCC1 ZC3H11D GLT8D2 CLDN4 UPK1B FAM216A ABO MAOA NRXN1 FBXL17 PRL SPTBN1 KCNT1 LAMP3 ZBTB8B SLC4A3 HSD17B1 CACNA1B CFD CLEC2L KIAA1671 TUFT1 DYSF CNGA3 DEPTOR MARCHF11 B3GALNT1 CC2D1A TTC39A CA10 ELAPOR1 WWC1 VN1R1 LURAP1L C17orf114 TMEM59L NRG2 SAMD4A IGSF10 KCNB1 FAAH2 DDX25 LSM11 CABP1 AKAP12 GRP SLC35F5 FHL3 SEL1L3 LRRTM2 PGAP1 ATP8A1 CAMK1G CLCN5 MATK FTCD CCDC24 ZBTB7C WLS MACC1 PENK SEZ6L
Column: 41398_2026_4396_MOESM7_ESM.xlsx-Table_S2-B2_GABAergic_projection_neurons_3

Genes (1392): FBXO25 SPNS2 NAA25 BIRC6 HCRTR2 SCN1B ADGRB1 BLCAP PYROXD2 ANKRD50 CHRNE LRP1 DSCAML1 ZXDC BAIAP3 SNORC RAP1A ABR LDLR VSTM2A KCNK3 YIPF7 SH3BP5 XPO6 CSRNP2 ADAMTS5 KIAA0232 WSCD1 TRMT9B FBXO2 ADAM21 OCIAD2 PPP1R12A SNAP25 KLRD1 SNX31 AHNAK2 ARHGEF26 KIRREL3 C3orf70 NPAS4 PPP4R3B GTF2E2 FBXO45 PFKP OBSCN PPARG DOK5 TFR2 VAPA JMJD6 VGF SLC9A7 FOXJ2 PDE4A ARIH1 GABRA3 YWHAZ DLG4 TANC2 ARL8B MAPK1 MAGI3 JUNB GAL3ST4 TJP3 AKAP11 UGCG CAMSAP2 KCNB1 LIMCH1 CACNA1H ZFYVE9 MXD1 LDLRAD4 RHBDL2 ZNF280B IRGQ MVP DNM3 ZNRF1 LY6G5B SLC23A2 CYP4Z1 AHCTF1 AGO2 ANKRD29 ZNF451 AGAP3 TPPP LGI1 LYST GRIK1 HEXB ZDHHC11 ITPRID2 TMEM65 ZNF548 ATP1B1 DDR2 OGT RASGRF1 RBM26 CGNL1 SH3GL3 ACAP1 RAPH1 ZNF91 SH2D5 SCARB2 UNC5D ASH1L COX7B RAB1A UBE2H CDKL2 USP9X HEATR5B UBAP1L RIPPLY2 RGS14 GLS LDAF1 SLCO5A1 GABRB2 MATCAP2 SLC12A5 MYO9A ZNF460 CKM KPNA5 ANKRD36C NAP1L3 VPREB3 CBLN1 RASGRP3 SETD7 ZNF467 GJC2 TRPS1 CDKN2D ARL10 GIPR GALNT11 PHF24 NHSL2 C4orf50 YWHAH TEX53 FIGN ABHD5 FAM168A SIK2 HIPK1 GARIN5A GRIN2B KCNH5 LARP4B ZNF189 MYH9 RGPD2 ACSL6 ARMCX3 PWWP2B RASSF7 PCP4L1 KIF3A CLEC2L KIF21A ATF4 DDIT3 ZNF540 LDHC BPIFC AGTR1 GABRA6 PAK1 CSRNP1 PDE4B GAN NMNAT2 DIAPH2 FRRS1L ELFN2 KLF6 SLC1A1 FNBP1 NANOS3 STXBP1 TMOD2 PRICKLE3 UPP2 YY1AP1 MROH6 SOX15 ATP9A LIN7A PIGZ MACO1 SHANK2 ACSL4 GPC5 FBXL18 ZNF706 PPP1R15B SCFD2 COX7B2 TUNAR F5 ZNF264 ZNF774 KIF1A SMG1 GRIN1 TCEAL6 BCL9L SEPTIN12 WDR82 NAMPT LSM11 NPTN FOSL1 LAMC2 DCUN1D3 BLOC1S6 RASA1 C4orf33 SLC25A41 OSBPL8 FOXN3 HPX CDH22 GPR37 KANTR PKD1 ABLIM3 SLC9A5 HIC1 PIP5K1B MAP4K1 KIDINS220 FAT4 IGFBP3 CNNM1 SNAP91 ABTB3 IER2 ATP6V1C1 NBEA SEPTIN3 PPFIA2 CHGB PDE3A CTNND2 GBF1 GABRA5 MN1 NFASC HIVEP2 DAO ATG5 TTC9B PLCL2 FUT3 ZNF385B HERC4 TRIB3 ATP6V0A1 RANBP2 FAM133B ANKDD1A YPEL5 CFC1 XIAP CCSAP CPT1A ATAD3C KCTD8 HTR5A KIAA2012 CHD3 DENND4A HS6ST2 LMBR1 DEPDC7 NTM SDK1 PRKAR2A CATSPERT ACTR2 PNPLA8 PYGM DUSP8 DDX10 TSLIG2 SBF2 RRAS2 KIF3C SLC7A5 UBE2G1 PREPL CIITA CORO2A AP2B1 TMEM200A SLC2A3 KHDC3L PEX5 BTBD8 STMN2 CNTN1 PRKACB SACK1G MET SLC52A1 CORIN TEX46 ELMOD1 WNK2 FTO FRMPD4 SULF2 ADAM20 ANKRD12 KCNJ11 GRIK2 ALS2 INAFM1 ZCWPW1 PABPC1L2B SMAP2 DIP2B TBX15 C10orf90 DIAPH1 COX7A2 NKAIN2 NFE2L3 DRD4 ARHGAP27 ALPK3 MAP2K4 DNASE1L2 TUBA4A CSPP1 GNG4 APOA1 TBC1D32 ARFGEF3 ZNF577 SLC25A44 LINGO1 CRK LIN7C ARID5B FBXO41 NAB1 PRLR IL6R BLZF1 POU6F1 HSPA12A PGM2L1 CDC42EP3 DIP2C BDP1 PRKAA2 DNHD1 NME1-NME2 TMEM35A KLC3 ARC CASS4 MAJIN ANKRD17 TMEM271 TGFB1 NXPH4 SOWAHA SLC22A7 HAVCR2 GRIK3 ZSWIM6 SV2A TMEM74B DOC2B SCN1A TNR DUSP3 RAB11FIP4 LY6H MTUS2 RNF24 STRN DNAJB6 ZNF529 TLE2 TSPYL4 CEP170 SEMA6B CTIF CNTN5 VASH2 DYNC1I1 WDR7 RLF LGALSL FOSB SLCO2B1 TMEM38A CHRNB4 SDC3 DNAJB5 GLI2 MIDEAS ADARB2 GFPT1 SMARCA2 CHAC1 YWHAG ANKIB1 LONRF2 NSMF BIK NUP210L NPTX1 ZBTB37 MAN2A1 ITGA4 DLGAP2 AFF4 ATP8B2 CAST B4GALT5 CELF3 ZBTB10 ESYT2 UBR5 LPAR5 AP2A2 ADORA1 UBASH3B EPN2 TMEM181 DOP1A MTMR1 FEM1B MAN1A2 SH3RF3 HYCC2 BTBD3 MMP16 KIFAP3 NAPB GLCE CCNH KCNK4 CHST8 ZNF432 EIF4E3 THRA HEATR4 RAB6B ALOX12B GAD1 IRF2BP2 MYO5A MYCBP2 ARHGAP32 SLIT3 MAPK6 RNF11 SLC4A7 LPIN1 ALLC ETV4 USP14 KCNK9 TNFAIP3 KLHL36 RAP1GAP2 CELF5 SPSB4 MNT TUB GADD45A GDAP2 CASKIN1 PIP4K2B BCL11A LOXL2 CDS1 SBK1 CYP46A1 DACT3 EGR3 CAMK4 DHX36 PPP1R1A STAU2 COBL SMAP1 CLTC CSDE1 IQSEC3 PHLDA2 DDX3Y PPARGC1B TAFA5 ANKRD7 RSPH10B2 ELOVL7 RGS8 ERFL GLRA2 RAB7A SIK1 PPP1R15A BICDL1 ANKRD36 RYR1 PCDHGA3 DCX RGS7 KLHL4 TNRC6C TRA2B PTPN1 ELF1 STX1B CLCN1 CAMKV DGCR6 YTHDC1 TM2D3 CEBPZ FNDC3A MS4A8 ATP5MJ MUC4 NELFA ATP8A2 SLC25A36 CLVS2 VIPR2 CACNA1A SENP5 PAPOLA CD68 RRAGC PLXDC1 RALGAPA1 CCDC62 SERINC1 MT3 ELOB KBTBD11 GADD45B BLTP1 SLAIN1 CCKBR MARK3 PDE10A CSNK1A1 ARHGEF33 OPCML FBLIM1 PPP3R1 CHKA LINC02210-CRHR1 PCSK7 SYN1 XPR1 DRICH1 GUK1 TTC3 CAMK2B NANOS1 LURAP1L BEND6 HAVCR1 COXFA4L2 CCSER2 NTRK2 GPR179 CLN8 WDR37 UBR3 PCLO PPIG NIPA1 GABRG2 KPNA6 UQCR10 GMDS PLXDC2 SFXN1 MAP3K9 MORC4 ZNF791 HERC1 RGS17 NFIL3 CMIP SPRED3 COL21A1 EPHA5 MEGF11 NDRG4 OPALIN ANKRD33B SGSM1 FAM163B MGAT5 TOMM7 DSEL SYNGAP1 RAB6A ABCB9 CACNA1C KLF2 ARID3A ZNF608 RLIM GNB1 MGAT4C BRAF UBR1 MAFK XKR6 CXADR ZZEF1 NPB DYRK2 ARID5A ASIC1 CEP126 DIO2 NWD1 ZNF331 PLA2G4C KCNA3 NRP2 FUT8 HTR2C RELA TSPYL2 PDS5A KIAA0930 RAB3A IER5L TTC13 GPR61 MMD2 ISM2 ETF1 ST8SIA6 SLC6A17 PAK6 PAM GPR12 RALGAPB DRC5 PCSK2 ODF2L WDR47 EXT2 FBXO34 LARGE1 GPR26 SOS1 DIRAS1 GREM2 EBF4 ASIC2 BAHD1 TSC22D2 SHISA6 N4BP2L2 STMND1 FCHSD2 FOXK2 TRIB1 SLC5A4 NGEF PSTPIP2 NPAS2 TACR3 VWC2L YTHDF3 DUSP4 PJA2 RAB29 MYO1D GPR85 SLC8A3 SYCP2L SHANK1 NDNF DDHD1 FSD1L LMO7 PICALM CLIC5 PDZD4 DDN LMO4 SPEF1 FAM219A ATP2C1 CITED1 TAS2R1 OPTN MAMLD1 HSD17B12 TINCR NPIPB6 UBL3 ADAMTSL3 PRKCI CBFA2T2 VWA5B2 SNX10 SULT4A1 NR4A3 QSOX1 GEM CCDC184 FBXW11 STXBP2 AGBL3 HSF2 FAM78B TBL1X ABCA6 HMGCR SLC38A1 NLGN4X C18orf32 RBM33 KCNIP4 ZNF267 C1orf162 TAF1 GPAT3 KLC1 HOOK1 IL1RAPL1 SPTBN1 FRMD7 EPB41L1 PSD2 EPHA3 FER1L6 GP6 RASGRP2 CSMD1 UBR4 ABI2 HEY2 BTRC MGAT3 SYNPO TRIB2 CPXM2 LHFPL4 GRM5 TTLL11 CNTNAP3 SS18L1 NR4A1 FMN1 RRP12 TBC1D12 ARK2N RUNDC3B AOC2 PTCHD1 PCNX4 PRNP ABCB1 CYP3A43 CRLF1 SIK3 GRID2 MGAM2 TMEM196 RIMS4 SLC24A2 PPP2R2C LMOD2 EIF2AK3 FLRT1 DOCK9 ZNF25 LRATD1 GNAL CPEB1 EIF2S2 USPL1 ZNF283 ANKRD30BL COX17 SPOCK3 INSYN2A ADCY1 HECTD4 SORCS3 ANKS1A BCL11B PIWIL2 MUC6 TREH CFDP1 CDC14B LMTK1 MAP2K1 FBXW7 SEC14L1 UNC5A SLITRK4 MXI1 PSME4 CIMAP2 HDAC5 IL16 CLEC16A CBX4 CARMIL2 GALNT13 DPP6 NRP1 PACS1 TBC1D8 FAIM2 CMTM2 JAKMIP3 PABPC1L2A ANO3 SYT5 PLAC8L1 TMEM132E GOLGA4 SH3PXD2A TNXB ATP13A3 STAC2 SORCS1 ETS2 SCN3B KCNQ5 CEBPB RELB GNAO1 PARP6 UNC79 GUCY1B1 NR4A2 ANKRD11 PRRT1 MGAM SNTG2 FRMD4A AP1G1 RAB3B CA13 GPRASP1 EGR1 FHIP1A TMF1 RGPD6 RBM14-RBM4 NT5C1A TCF20 NUFIP2 MDGA2 AP1AR SGK1 KMT2C GIPC2 MAPT WTIP PCGF5 PCNX2 TRIM67 PHLPP1 CDH17 ADAM12 HAPSTR1 GAK SLC8A2 VEGFA LRRC8B CAMK2N1 ASNS RNF220 DNAH3 DOCK3 PNMA8A SLC28A1 DCTN5 PTGER3 ADGRL2 HTR1E SLC2A9 MON2 KIF5C AQP8 COL26A1 ZBTB7A ADGRB2 WDR26 ACOT12 ARHGAP24 C1orf232 PKD2L2 DNAJC21 OSBPL10 SGCZ NTRK3 ACVR1 MYT1L WDFY1 INPP4B ADAM11 RTF1 REDIC1 IER3 WDR45B OR1F1 SCMH1 CRY1 TMC2 UBE2E2 PRKCH NAV1 ICAM5 OTUD1 IP6K1 ATP1B3 NCS1 ZBTB21 MIB1 RGS7BP APOE CALN1 ERFE EIF1B CHD5 CAMTA1 TCEAL5 RNF217 TENM4 COL6A6 NKD1 DIPK2A ZNF549 SAMD3 HS3ST2 DGKI PPM1E ZDBF2 CRYM TCF12 CADM1 ASPHD1 SLC4A10 LONRF1 ZNF697 STK35 CEACAM21 BRD4 SEMA7A SHISA8 DUOXA1 L3MBTL4 PILRA PLXNA2 ARHGEF7 ZNF26 RNF10 SPEF2 COG3 PTDSS1 REEP1 SEZ6L2 C1orf21 DPYSL3 RNF149 RBP4 RUSC2 IGSF10 JPH4 EFNB3 PRKCB IRF2BPL ADGRL1 ACAN PKD1L1 LRRN3 ELP1 PCDH11X MAN2A2 PANK3 CACNB1 SLC7A14 NKTR A2ML1 PDE4D ARHGAP18 HPCAL4 C2orf69 ATP5ME MSI2 CCDC92 JADE2 TNS2 TBL1XR1 ASPRV1 USP15 MID2 CDK5R1 ADCY9 MACROD2 PCDH10 UBE2K SGIP1 SPACA6 GOLGA7B JOSD1 CSMD2 PHEX ZNF891 ZNF148 SIAH3 IL10RA DTX1 SETD2 GALNT9 FABP12 STRC GRM3 PTPRN GARS1 NEBL ZNF555 CHGA PIM3 ZNF534 PAQR5 MMP24 SLCO1C1 GPR27 HOMER1 EPHX3 HSPA9 PITPNM2 ADNP2 DDX24 TNNI3 PTPRR GNB5 APBA1 DVL1 GALNT8 GNL1 RASSF2 H2BC6 TMEM151A VMP1 CELF1 SLITRK5 NLK PHTF2 NOS1 EIF1 DYRK1A SPOCK2 PPP3CB BTBD9 NFAT5 GABRA1 NEURL1 SEPTIN5 CNTNAP2 KCTD7 PHACTR3 GABRA2 SLC41A2 TMEM130 TRIO NPPC ARL5B TOP6BL COX6C ADRA1B CP CAGE1 CACNG1 SHISA9 SGMS2 SLIT1 ARHGAP20 EXOC6B FBXL2 MUC3A APOC1 LOXHD1 MATK MSANTD1 GRM1 ZBTB38 SLC25A29 BEGAIN PKIA WNT2B GNAZ MAPRE2 CPEB4 RFK NUDT3 CSGALNACT2 CERS6 MTMR12 NRXN2 C5orf47 TRMT11 PLEKHA5 RASL11A LCLAT1 FOS OSBPL6 DGKG GNAT2 SH3KBP1 PPP1R14C MAP3K21 GRIN2A SPRY2 CPNE9 PDXK OLFM2 SSBP2 ELF2 KCNA1 NECAP1 NEXMIF RHBDL1 SLC38A2 OSBP2 NICOL1 ROBO1 ZNF10 ADAM32 GIT1 TAOK1 HECW1 BRINP1 UTP23 GUCY1A1 SLC22A14 LRRTM4 RABEP1 ZNF597 SYNJ1 BMP5 USP32 USP9Y SUSD4 NSG2 TET3 BATF3 MEF2D ALOXE3 PALLD PHYHIP PDE6A CHRNA7 CACNB2 GALNT18 GABRB3 KCNJ4 MKLN1 STRBP SCRT2 CNDP1 AEBP2 A1BG SERTAD1 PPP2CB ATP2B3 MAP7D2 NSD3 PDP1 PDE4DIP DRAXIN SPTY2D1 PTPN5 SPPL3 DKK3 MESP1 INTS6 HMGCLL1 OAT CLSTN3 TMC7 ELFN1 PTPRN2 CSNK2A2IP GOLPH3 SYNGR3 NAA15 TSHZ2 SPSB1 GPHN ARHGAP10 ATP2B1 NKRF SCAMP1 NCOA7 GRID1 UBQLN1 GAPVD1 DRD1 NPR3 FOSL2 TMEFF2 INPP5F SLC5A10 BEX5 LASP1 ST6GAL2 ITIH2 IQSEC2 HERPUD1 ATL2 ADGRA2 STARD4 KCTD12 RAPGEF2 MAP3K7 MINAR1 JARID2 MSL1 NPAS1 TNK1 TNIK UBA6 HDGFL3 INSR DUSP7 TMEM191B SESTD1 PIK3CA CCDC93 CA8 GFRAL VAMP2 OR2H2 CMTM4 HELZ MEF2C CYRIB YARS1 KLF10 PLCD4 SPDYE16 HES7 LRPPRC CLIP4 ENC1 TSC22D1 CDK13 SPTBN4 SLC2A13 DRC2 RTN4 PER1 SPATA2L CBFA2T3 EGR4 GBX1 RBFOX2 NDUFAF2 FGF12 NUP58 NTSR1 EGR2 HPN TPD52L1 KCNK1 TSKS RPRD1A STAT1 SNED1 APBB2 POMGNT2 FAF1 PDE5A PCDH19 ATP5MK ELAVL3 DISP2 TDRP ZNF263 GNPTAB USP36 WBP4 RASGEF1A PCDH15 ANKRD46 LRRC23 CRTAC1 PHYHIPL HS3ST1 C1S KCNB2 FZD7 FBLL1 SERTAD2 ZRANB1 SLC25A34 TES TASP1 ZNF804A RAP1GAP GAP43 TCEAL2 SYT14 NBAS FXYD1 DCLK1 SYP ABI3BP C19orf18 DNAH2 DENND1C OTUD7A TH SCLT1 ELOVL5 ST3GAL5 CYLD TMEM229B SEC61G COL5A3 MOBP BSN LRRC7 FAM90A1 MED13 CPLX1 ATF2 ZBTB11 UBP1 PSMA7 BTAF1 SLC39A14 PLB1 MRTFA KIFC3 GRIK5 ST7 GORASP1 NGFR LMO3 SMC1B UNC13A NWD2 EPS8L2 PPM1K KLHL5 TBC1D24 CARS1 KIFC2 MAP1LC3A GABBR1 PURG GSTM5 CACNA1B AGAP2 SKI RIPOR1 SYT3 EFNA3 IL1RAPL2 KALRN VPS53 MAP4 CAMLG SPMIP1 FAR1
Column: 41398_2026_4396_MOESM7_ESM.xlsx-Table_S2-B3_projection_interneurons_1

Genes (1355): ANKRD36 LRRC36 DOP1A SLC25A34 VWC2L MAP7D2 GABRR2 GABRA2 GAL CYP4V2 OTX1 FBXO25 CGA KIAA0930 SFMBT2 CAV3 BCL11A PKD2L2 INPP4B CHRNA3 TAOK3 MGST1 TEKT3 DUSP9 CDIN1 DNLZ TASP1 FAM194C GCNA HMGCLL1 NUP210L ABI3BP IRF2BPL FLRT2 SLC38A8 TTC34 SPAG16 ITGA10 PHKA2 CHRNB2 MCF2L DOCK4 SH3KBP1 SMARCA2 PIP4K2B TRIM21 RNF32 GRAMD4 LRRK1 TEX53 DTNB LYVE1 GPR87 PATJ THSD8 GLRA1 SLC8A2 SH3GLB1 MRC1 KHDC3L NSMF TNFAIP3 DRC5 VCAN PILRA DOCK2 ZSWIM6 CMTM2 GJB7 RASGRP3 FAM149A USPL1 TGFB1 TMEM269 ST8SIA4 NAV3 GARIN2 SGK2 ETV4 DNAJB6 VWA8 RTL9 GARIN5A PXDNL MYO18B SLC24A1 NOL4 SLC17A8 AMY2B VSTM2A LMBRD2 KDM4C RHCE DOCK3 FHDC1 TIMP3 PDE12 LMO7 PNPLA1 RIPOR3 PCP4 PCDHB13 CAMK2N1 DIP2C HAVCR2 ABCC11 KLHL29 ZXDA ADAM32 PLCD4 BRD10 CHRNA10 NBEA QSOX1 FEM1B VLDLR KCNH3 KIF25 KANSL1L MTSS1 BRINP1 CYP4Z1 LY75-CD302 STAG3 CEP63 INSYN2A MET SRF NME1-NME2 GP1BA CEP170 NKAIN1 CORIN ABHD18 ZFYVE28 FN1 GRIK4 SIRAL2 ULBP1 CYRIB PEX5 NUDT3 TMC2 ECT2L NPR3 ZNF23 PPP2R2B IGSF9B CCDC62 CFAP95 RRH KIAA1614 CRACR2A TARBP1 VTI1A RND1 ENOX1 BPIFC CTNNA3 SULT4A1 POU3F2 OGT TGFBR3 ACVR1 TMEM151A HSPH1 PTPN22 LRRC43 SRD5A3 ZNF692 CATSPERD TTC3 PCDHGA8 ARID5A NT5C1A ABR CTNNA2 BCL3 ATXN7L1 LMOD1 TAC4 AKAP5 CFAP161 ARHGAP32 CD226 ZNF33B CHD3 ZNF534 SAMD12 DCDC2C KLHDC1 SEPTIN3 DUSP5 ITGA9 TTLL11 PCP4L1 RGS13 IL13RA2 PAX2 CPHXL2 FAM161B FAM246C SACK1G SPMIP1 LY6G5B FBLIM1 GDAP1 SPOCK3 CHGA GPR171 COL6A6 CNMD CD163L1 PPP3CB SLC1A1 AGT MYOZ1 BTD STMN4 SNX10 SBK1 ADAM19 GPR179 RGS7 CHST2 CFAP43 ADAMTS5 MXD1 SYT12 EXOC6B NOS1 PCDHGA3 GNPTAB FBXL4 THADA VASH2 C11orf42 CBFA2T3 PDE9A CDH17 APOC1 UNC5D CABP1 SLC6A13 ALOX5 ELAVL4 CIMAP2 TMEM236 CNGB3 MEF2C FAM8A1 POU6F1 GYPE TNRC6C ZBTB38 MGAM2 ANKRD12 LDHC SV2B RGL3 COL20A1 GABRG2 GLIPR1L2 SERPINI2 ENC1 GNL1 YPEL2 MEGF9 DNAJC10 RAD18 GRID1 RASGEF1A AP1S3 PLEKHG4 MGA HS6ST3 SLC44A1 NFATC2 SATL1 TCHH ARK2N ASXL3 LINC02210-CRHR1 IL16 MXI1 PLEKHA5 CNIH3 LRRTM3 F11 ADAT3 PRR5-ARHGAP8 ST3GAL1 COXFA4L2 NPIPA5 ARL5B UPP2 NAIP SLAIN1 ZGLP1 ZNF793 FTCDNL1 ACSM3 PNLDC1 CATSPERT AGAP3 NEXN CERS6 NEK11 LONP2 JADE2 LTBP2 RTEL1 TLL2 TSKS C1S TEX46 CLCN4 NDST4 DIRAS1 OCRL LRRC66 RSPH10B2 CEP128 RDH13 CLDN12 TTC13 GFOD1 PHEX AMZ1 SLC27A6 BTBD16 NTRK3 CNST MUC6 SLITRK6 UVSSA SLC38A9 ERFL GABRA1 FUT8 ERCC6 C6orf132 CELF4 SEZ6 ST8SIA6 ACYP2 NKD2 KCNK6 RNF6 COL23A1 TRAK1 GNB4 CNOT6 CACNB2 ANKRD50 CCDC57 ZNF587B C3orf49 LGALSL CLEC5A BCO1 MGAT5 SLC35F3 ZNRF1 SLC9A8 ASPHD1 TBC1D15 FABP3 METTL6 PAQR5 TPH1 TBL1XR1 POU6F2 CCDC81 DCDC2 HECW1 TAS2R1 HCLS1 TRAPPC9 PSPN AMPH ACTR3C HRK VPS39 CCDC196 DDX4 RYBP CHRM3 PPFIA3 PTPN3 SPSB1 TTC6 TMEFF2 ZNF229 CDKL4 PRR18 LVRN SLC3A1 BACE2 RASSF5 IRF2BP2 AKAP19 GPR12 C3orf70 CCDC192 GLIPR1 SS18L1 KLF6 REC114 CCDC7 BTBD8 TMEM35A CHRNB4 ANKRD29 GRIN1 NFIB TLE2 SLC7A9 DIO2 CDH12 ADCY8 MPZL3 ATP9A SH3BP2 NPR2 NKD1 PLGLB1 TMEM268 R3HDM2 SPIN3 AMN1 GNAT2 SCG2 TAF1 TPO WNK2 NOL3 GPR156 SPMIP3 RNF180 KCTD16 PPFIBP2 PLA2G4A GADL1 ZNF843 BACH2 PXYLP1 PRAM1 ATP2B3 SPTSSB TAOK1 RIMS4 ZNF556 COX10 CRTAC1 TEX29 MAP1LC3A CMC4 AQR RAB7B RIC8B SFRP4 CACNA1D SPTBN1 COL8A2 SMAP2 CDK8 WDR11 LRRC39 APBA1 CDHR3 POLR3B OTUD7A ARHGEF12 URB1 KHDRBS2 ANKRD36C SCFD2 FSD2 SUSD4 TSACC CCDC3 PTPN4 PBX3 CCNP CLPB SMCO1 DTNA NCOA6 PPP1R9B RABGAP1 RAB3B MT1E FER1L6 RGS2 EDA FAM209A INSYN2B WNT7B CSNK2A2IP ASB14 CYP27A1 OR51D1 RHBDL1 JAKMIP1 GPHN TSHZ3 CP HAPLN3 HAPLN2 MTNR1A GARIN1B NAV2 WNT7A RNGTT TECTA KLHDC10 SLC45A2 NSG2 TRIM23 ETFBKMT ADAM21 GPR85 ASB6 GALNT15 GALNTL6 ATP2B2 NGFR RFPL2 C1orf115 OR2L3 SLC5A4 PLAC8L1 PRDM7 FBP2 KIAA1549L SCAMP1 CPO ZFHX2 LRRTM1 PGR HORMAD2 LRATD1 CACNA2D2 PTPN6 SLC7A6 NR1I3 AGBL3 HTR1E EPB41L1 NWD1 DPYS SPMIP11 H2AC6 RAB30 GABRB2 SEMA6B GLDN FOSL2 IL15 TRPS1 SPATA13 ATP6V0A4 MAP3K2 SSBP2 ASB18 HSPA4L NLGN4X C2orf80 DGAT2L6 PCNX2 PCDH8 CHRNE BCL2L15 PTPRM GSG1L PTPRD PHIP TMOD2 COX17 PLCL2 ADARB2 NPIPB6 NCAM1 PYY CDKL1 UCN HERC6 TMEM100 ADPRH OSTM1 AMACR TNFSF9 ASIP ELAVL2 BLCAP PKD1L1 NRG4 EFCAB8 LHX8 MED12L SHISA8 SLC25A32 SCUBE2 SNED1 PSTPIP2 XKR4 FAM186B PRKCE NBAS EPB41L4B RNF212 DDN EXT1 C1orf105 ACAD11 TCF20 IRGM AUTS2 B3GAT1 A2ML1 SLC2A3 SSUH2 CAMTA1 PDZD4 TLL1 BTBD3 ACTN2 WDR7 SLITRK1 SP110 ADGRG1 ITGA3 GRIK3 CLNK NNT NAV1 ZNF783 FAM241A TPH2 RAP1GAP SCIMP OLFM2 ALLC PPARGC1B HYKK SLC13A3 MSH4 WDR47 BEST1 FAM81B PRSS56 SMC1B CPE SLCO3A1 SAMHD1 C1QTNF3 LYG1 ZNF608 TMBIM1 TOX LORICRIN INHBC IPCEF1 ENTPD3 FUT2 CEACAM19 RBFOX3 FGFR4 IREB2 PTGFR GALNT17 CHD5 PPARGC1A HAVCR1 A3GALT2 TAS2R14 TBCEL SYCP2 ITPR1 GDA KLHL10 HAS3 TUBA4A TG BBOF1 NRIP3 DOK4 GALK2 CALN1 CASP8 TANC2 KMT2C HSD17B12 RSKR TP53INP2 SYNPO PRSS12 GNPDA2 PPARG PABPC1L2B GDF15 RBM33 TSGA10 NPY1R UBR5 BST1 PKNOX2 ARG2 TRMT11 NR4A3 TAFA1 RNF220 MFAP3L GALNT8 TUBA8 CDC42 BRINP2 RAB3IL1 MFSD8 FBN2 TBCEL-TECTA TRABD2A LMO3 RIGI HMCN2 TENM4 BMP8A LRRN1 ACTR3B MYBPC1 RGPD8 KBTBD8 YTHDC2 TXLNB PPFIA4 DNAH17 PIGB AKAP11 DNAH10 CDKL5 KDELR3 VPS8 FBXL19 ITPRID2 KBTBD11 HPGD MDGA1 CEP120 RPGRIP1L RGS7BP KIF16B SKOR1 LILRB3 CDKL2 TMEM132E OCM CLVS2 GRIN2C WASF3 TFR2 IL1RAPL1 MEIS1 TRMT9B PTGER3 DSCAM GPC5 SLC38A6 GOLGA6L7 COLEC12 HS6ST1 CD9 PLPP4 RAB3GAP1 RTN4RL1 FOXO6 IL21R NECTIN1 MSANTD1 TBC1D25 ZNF91 TUB ELMO1 SH3PXD2A MMAA LHX6 DCX FABP6 ASPRV1 GLYCTK DGAT2 TRPM3 FRRS1L ALDOB LMOD2 SDC3 SHISA9 OVCH1 SNORC TNNT1 SLC16A6 CNKSR2 NEGR1 SLC7A14 DNASE1L2 GLCE GMDS NFIA MANSC4 OSBP2 CLIP4 TNFRSF4 TNFSF13B ZDHHC21 SETD7 SYT14 ADD2 AP1M1 GOLGA7B ARHGAP24 RHBDL2 JAZF1 ELFN2 UBAP1L HSF5 TCAP ALK USP9X ADAMTS17 MOBP TRAPPC8 TCF4 CADM2 YWHAG ANKDD1B PP2D1 RNF144B CCDC171 GP6 CYP3A43 SLCO2A1 NTM SELENOV ENPP4 DNAAF8 PCDHGA1 MYO5A KCNE2 SLC25A44 CATSPERG WIPF2 PLK5 PLPP1 EPHB1 SYNJ1 KCNQ4 KIF3C GLS2 ARG1 PRKCZ NFYA SYT9 CNNM1 NEK10 TSPAN1 PSD4 PPM1K DISP2 KLHL2 DAAM1 CCDC169-SOHLH2 SCARF2 SLC46A3 LOXL2 C16orf95 ELMOD1 NLRC3 FAM163B HNRNPUL2 GPC6 USP32 SCAPER PDE1A SLC9C2 ZSCAN2 GRM4 ASH1L CPT1A ZNF148 ANKRD30BL TAFA5 BLTP1 FABP12 NOP2 ABCA6 SLC4A10 JMJD6 MORC4 XDH PCED1B LHPP DNASE1 PRICKLE3 EBF4 LSAMP PEAR1 NDST1 MYCBP2 SLC6A7 MEOX1 RAP1GAP2 HERC3 XKR6 AGBL4 ST6GAL2 CACNA1G SEPTIN4 AQP8 PCDHA1 ROBO2 RUBCNL WDR70 NEU3 NLK PLXNA2 H2BC5 ZNF285 BAAT APBB3 MGAT4C PHF14 ZNF555 TXNDC15 HSPE1-MOB4 C2CD5 GABBR1 ALCAM ABCB1 ELFN1 COPZ2 CPHXL ELMO3 CBLB HPS3 METAP1D TNNI3 NHLH1 ADAM22 LRFN2 TANGO6 CLASP1 SEMA3C GABBR2 ANKAR CAPS IFNAR2 BLOC1S3 IHO1 XPR1 SYN3 NFATC1 WDPCP GRM6 C16orf96 GLI2 BHLHE22 CEACAM21 DNAI7 ABCA7 P2RX7 AHNAK2 FBXW12 C1QTNF7 TENM3 GALNT11 FAR2 USP9Y AGPAT3 FAT3 MGAM VEZT STXBP6 TRPV4 GPR26 TRHDE POGZ KEL ANKRD34A SLC35A3 CDK5R1 ZNF586 EVI2A TEC PRKCH NCKAP5 BIRC6 NAP1L2 GABPB2 SELPLG F5 MROH6 SYT16 NRXN3 ZXDB ZBTB6 DSCAML1 NRXN2 OTOA KCND3 CIITA LBH EOGT TM4SF20 PPP3CA ALPK1 CDH4 PHF3 MAP3K19 PLCB4 DNAJC1 PIWIL2 SP100 TMEM131L THRA LRRTM4 DIABLO CDH1 HYCC2 UNC13D CFAP298-TCP10L SYDE2 PIP4K2A FOXP4 TRIO CNDP1 C20orf204 GARS1 CYTH3 EHBP1L1 NEURL1 ATP7B ZNF248 CSNK1G1 LAMB1 BAIAP2L2 RAB6B HERC1 IL10RA TMEM191B HPN ERMP1 PHACTR2 TENM1 DLGAP2 TBC1D22A ADAM20 ZNF883 CDH3 KIRREL3 GRK4 NDUFC2-KCTD14 NOP9 GABRG1 IL12RB2 MKRN3 ADCY9 SLC6A1 SKAP1 ATP2C1 H2BC21 TBC1D32 EXD1 ZFAND3 WNT8A RSPH14 GAD1 ZNF892 ADPRHL1 OVOL3 DDR2 ZNF675 DENND1A LHFPL4 HCRTR1 GNRHR ALG9 MCPH1 RBM44 C19orf18 NANOS3 LAMP3 CD8A OR1F1 CTNND2 ADORA1 KCNK1 STAB2 RARRES1 SLC28A1 SCRT2 ATP11C PAPPA2 RGS8 SP140 SERP2 LONRF3 HGD KCTD8 C5orf47 ZNF510 PELI3 SCGB1A1 PREP DNHD1 OOSP3 RPS6KL1 TSBP1 CYP2E1 CHAC1 NOVA1 CA3 ZNF343 FNBP1L VAV3 DDX10 COL14A1 TRPM2 PLAC8 ADAMTS19 MT1F PCDHB9 JDP2 ANKMY1 ZNF217 KIDINS220 GPX3 MAPT RGN MPPED2 LRRN3 PARP12 LAMA2 RUNDC3B CSTF3 CSMD2 DCC WDR82 CHST8 ACRBP CPM WNT2B ABCA9 TRIM32 OGDHL JUN CHORDC1 ZDHHC11 CCPG1 BLNK MATN2 TNXB CELF3 TLN2 ZNF25 DNAH2 TRAF3IP2 AHR SLC6A4 OCIAD2 H2BC6 SLC9B1 RAB29 DNAJB7 PGM2L1 BTBD9 SLC18A2 GRIN2B RBMS3 OTUD1 SLITRK4 PCDH11X HSF4 BEAN1 BICD2 MGAT5B ARHGAP23 BCL11B PDE5A FSIP2 PCDHB14 ZNF737 DRC11 DPP6 ESYT3 CNTN4 IL10RB EPHA3 PLA2G4C OSBPL6 SLC25A46 LSMEM2 TNRC6A SOX6 FBXL17 RGS17 PRRT1 ODAPH PAK5 GDPD3 IDI2 MYH15 SSH3 GALNT3 ATG5 KCNB1 HTR2B CLIC5 CLASP2 CADM1 CYLD MAFF GBX1 P2RY14 ACOT12 SLC14A1 CYP2D7 FLACC1 DUSP26 YJEFN3 LRRIQ4 SLC8A3 GARRE1 MSTO1 NMNAT2 OVGP1 INO80D MACROD2 TMEM255B HOOK1 MUC20 SMIM12 WWP1 ZDHHC23 PLD5 CNTN5 FBXO36 TTN CTSS ATAD2B NFE2L3 TMEM140 CAPN14 MVB12B IRGQ ALDH8A1 MYLK4 SNTG2 LRRC7 GPRASP2 EPSTI1 PNMA8A RUNX1 TMEM204 CCDC91 BRSK1 ADAMTSL3 ZNF506 ZNF135 CSRNP2 TRIB2 CEP85L CACNG8 CAPRIN2 OPRD1 LDHAL6A TMEM81 PAK6 ZNF583 FAM228A SIAH3 FGF12 COL15A1 SLITRK5 ASTN1 CCDC92B PLXDC2 PLAT CMYA5 NABP1 DPP10 SLA2 ASIC1 GABRA6 TAGLN SERF1B AKAP14 NYAP2 ZNF540 CCR10 UNC79 MYOCOS P3R3URF-PIK3R3 FAM222A CSF1R EIF4E3 GUCY1A2 COL24A1 ZNF546 C1QTNF1 KCNIP3 KPNA7 FAM222B PDCD1LG2 PCDHB3 ADGRL4 KCTD7 TMEM225B PDE1C ZSWIM8 GIPC2 NALF1 CD160 SYCP2L OPRM1 KIF21B NF1 SYT10 PRRT4 KCNH1 TMEM132B CCNH RILP IFI16 NLRC4 EFNB3 MCF2 IMPG2 GNA14 CCDC117 TMEM108 ITIH2 ZNF502 TRIM25 PIK3CB PRDM1 MUC4 CA2 TMEM192 CUBN TEX48 ARIH1 SEMA3E ZNF26 MED13L SCGB2B2
Column: 41398_2026_4396_MOESM7_ESM.xlsx-Table_S2-B3_projection_interneurons_2

Paper: PMC13774439 (part 2 of 4)
